Paper: PMC4673986
Gene lists read by software from the paper's tables and supplementary files (Rummagene). Names were converted to human gene symbols, whatever the organism studied; row order is not kept.

Column: v1.xml-Table_4-Unnamed_0
Genes (11): DNAH14, ACOT4, PDE4DIP, FAM151A, MX1, SPSB3, MPDZ, SLC22A5, ZNF778, PGAP1, KIF21A
